Gene lists read by software from the paper's tables and supplementary files (Rummagene). Names were converted to human gene symbols, whatever the organism studied; row order is not kept.

Genes (77): CYTL1 ATAD5 SOCS7 ATN1 LILRB2 CPEB3 KRTAP4-8 RP1L1 CEMIP CNGB1 VWF MARK1 DNAH11 GIGYF2 PRDM16 CELA1 OR10J1 WARS1 MUC6 OR56A3 IPO13 HEATR1 CD276 BRDT OR52J3 IGSF8 LRRC4C PARN SH2D4A NME4 BCL2A1 ITPRID2 REL LYN IL17RA MRPS23 OR1L1 TACC2 MYO1D SEMA3A ANKRD36C SH2D3A SHANK2 FCGBP BMAL1 IMPG1 SPMAP2L TTLL10 LMO2 CHODL TIAM2 ZNF517 PLEKHA6 SLC24A4 CEP135 GTF3C1 MRM3 ZNF492 PIK3C2G CCDC85B RIC1 OBSCN TIPE1 GPATCH2L NMD3 PKM APLP2 G2E3 SLC16A12 CELSR1 COL6A5 MDN1 ZBTB4 GET4 CEP44 SORCS2 CNPY3
Column: v1.xml-Table_E1-Gene

Paper: PMC6688935
